Gene lists read by software from the paper's tables and supplementary files (Rummagene). Names were converted to human gene symbols, whatever the organism studied; row order is not kept.

Genes (19): MTRR, GGH, CYLD, CARM1, PRMT8, MTHFD2L, LRP5, CXXC1, RUNX2, DHFR, FOLR3, HNMT, MAT1A, MTHFD1, CEACAM1, AMD1, FBXO11, PRMT3, DOT1L
Column: pone.0146072.s009.xlsx-TableS4-ENSEMBL_GeneID; pone.0146072.s009.xlsx-TableS4-Gene
Caption: genes in the vitamin D and folate gene sets (http://www.ensembl.org/index.html), we identified 19 outliers (**S4 Table**)  Genes showing positive selection signals.(XLSX)  Click here for additional data file

Genes (210): WDR4, SLC38A7, DMGDH, GOT1, TMT1A, ST20-MTHFS, MICAL3, ABCC6, RSAD1, PCMT1, KMT2D, INMT, FPGS, COQ3, RSAD2, METTL14, PRDM2, MICAL1, MSRA, PRDM6, CXXC1, MAT1A, RTBDN, MARS2, KMT5A, APOA1, LRP6, PCMTD2, TRMT61B, SLC19A2, FOLH1, SLC25A32, MTHFD1, CYLD, NSD1, RNMT, TRMT1, SLC4A1, METAP1D, BHMT2, SHMT1, AMD1, FOLR2, TRMT1L, LCMT1, HNMT, DOT1L, AHCYL1, WDR5, PRMT3, TIMP3, HERPUD1, EHMT2, PDPR, ENOPH1, NSUN2, MAT2B, ASH1L, MARS1, SETDB2, GSTCD, LBR, TPMT, MSRB2, SMYD3, MEPCE, MRM2, MRI1, PIPOX, MTHFD2L, GAMT, MSRB3, DHFR, GCH1, ATIC, SHMT2, TYMS, PCMTD1, GART, PRMT6, PRMT2, SLC2A3, MTRR, MEN1, CPS1, EEF1AKMT2, BHMT, IBA57, PRMT5, TRMU, NAA60, PRDM9, CAMKMT, AMT, PEMT, MSRB1, KMT2C, CTH, TRMT2A, EHMT1, MGMT, VCPKMT, AHCYL2, MICAL2, SETD1A, ASH2L, DNMT3B, TRMT61A, NSD3, TFB1M, LRRC51, IZUMO1R, COMT, CARM1, ABCC3, SETMAR, AS3MT, METAP2, RRP8, TYW1, DPH5, FTCD, ICMT, ALDH1L2, RBBP5, FOLR1, SLC19A1, EZH1, GCSH, DHFR2, SLC25A26, FRA10AC1, SETD6, ALDH1L1, NOP2, KMT2E, SARDH, PRMT7, HERPUD2, ADI1, ZNF354A, DNMT3A, MTHFS, MTHFD2, PCNA, DIMT1, SETD1B, WDR82, GSN, NSD2, SETD3, KMT2A, SMYD2, METTL25B, APOA2, METTL3, MTFMT, FOLR3, CFAP91, SETD2, METTL21A, MAT2A, FBXO11, METTL21C, EZH2, CMTR1, GNMT, PRMT1, NOX4, GGH, FTCDNL1, MTHFD1L, SLC2A14, SLC6A11, ACAT1, MMUT, DNMT1, BCHE, APIP, TRDMT1, SETDB1, KMT5B, METTL1, PDF, FBL, CBS, MTHFR, AHCY, SUV39H2, PRMT8, NRF1, METAP1, QTMAN, BCL2, SETD7, DPEP1, SLC19A3, MTAP, ASCL1, MTR, NNMT, PNMT, PRDM8, TRMT5, PRDM7, SLC46A1, TFB2M, MTHFSD, KMT5C, OGG1
Column: pone.0146072.s007.xls-Table_S2-Ensembl_Gene_ID
Caption: In contrast, folate gene sets (Fig 1 and **S2 Table**)  Folate gene sets.(XLS)  Click here for additional data file

Genes (208): FOLR2, SARDH, ACAT1, KMT2E, TYW1, METTL3, MAT2B, EHMT2, SUV39H2, KMT2C, MTHFS, MARS2, GSN, CFAP91, TRMT61B, ASCL1, FOLH1, DNMT3B, CXXC1, MRI1, FOLR1, PDPR, NSD1, HNMT, AHCYL1, DOT1L, HERPUD2, ENOPH1, SLC19A2, SETD3, SMYD3, NSD2, MICAL1, MSRB3, SETD7, TRMU, DNMT3A, AMD1, DIMT1, SLC2A14, TYMS, MICAL2, MSRB2, PRDM8, FBXO11, APOA2, METTL21A, METTL25B, SLC2A3, METAP2, SMYD2, TIMP3, ZNF354A, EZH2, GCSH, BCHE, RBBP5, PRMT2, MEPCE, CMTR1, DMGDH, MTHFD2L, KMT5C, OGG1, GAMT, HERPUD1, AHCYL2, ICMT, GART, METTL21C, KMT5A, DNMT1, GNMT, TMT1A, RSAD1, DPEP1, APIP, RRP8, CAMKMT, MAT1A, MSRA, NSD3, SETDB2, SLC4A1, FPGS, FRA10AC1, TRMT1, DHFR2, SETDB1, MEN1, KMT2A, TRMT5, WDR4, BCL2, MTHFD2, ALDH1L2, MSRB1, ALDH1L1, COQ3, PRDM9, PCMTD2, AHCY, FBL, METTL1, PIPOX, LCMT1, EZH1, TRDMT1, NOP2, BHMT, NNMT, GOT1, WDR5, DHFR, SLC25A26, LRTOMT, SLC6A11, IZUMO1R, ATIC, ST20-MTHFS, PRMT1, BHMT2, PRMT5, MTAP, PRDM6, SLC19A3, MTFMT, TRMT1L, PDF, PCNA, MTHFSD, PRDM7, MTRR, EEF1AKMT2, SHMT2, MAT2A, LRP6, VCPKMT, SLC46A1, NAA60, PRDM2, COMT, CYLD, TPMT, TFB2M, METTL14, SETD1B, PEMT, ABCC3, AS3MT, MRM2, TFB1M, KMT5B, SETD6, MTHFD1L, KMT2B, PRMT3, WDR82, PRMT7, LBR, MICAL3, SLC38A7, CPS1, RTBDN, RSAD2, TRMT61A, MTR, NSUN2, INMT, MGMT, GCH1, TRMT2A, METAP1, ASH2L, ASH1L, DPH5, SETD1A, SETMAR, EHMT1, CBS, PRMT8, RNMT, APOA1, METAP1D, SLC19A1, MTHFD1, PCMTD1, SLC25A32, AMT, ADI1, IBA57, SHMT1, GGH, CARM1, SETD2, PRMT6, CTH, MMUT, GSTCD, NOX4, PCMT1, MTHFR, QTMAN, FTCD, ABCC6, FOLR3, PNMT, NRF1
Column: pone.0146072.s007.xls-Table_S2-HGNC_symbol
Caption: In contrast, folate gene sets (Fig 1 and **S2 Table**)  Folate gene sets.(XLS)  Click here for additional data file

Genes (408): ROCK1, HLTF, NCOA1, IFIH1, CD79A, RXRB, CDKN2D, ITM2C, CD274, PEAK1, MAP3K21, TCF3, TAF2, PLEKHA1, LTC4S, FZD1, CDKL3, POLE4, TAF5, ATP2C2, CLMN, FAR2, SUPT20H, TCF4, ARID1A, FES, CUBN, RGS9, NR1H2, CXCR4, TNK1, HMGCS1, EDF1, MAP3K7, SNAI1, PSAP, CALB1, IQSEC1, KDM3A, PDE7A, BNIP3, SCIMP, CFLAR, GCC2, TAF4, TOB2, ATP2A1, PPM1A, FRS2, NFKB1, UBXN2B, LCK, SERPINB1, SULF2, SMARCD3, USP22, GC, MED13, PON2, CYP3A4, TRIB1, FBXW7, CD2AP, SFT2D1, VDR, TAF11, SPATA13, TGFB1, TXNDC11, IL1B, CYP24A1, MED24, NSD1, THRAP3, TRRAP, FGFR1OP2, WEE2, MED1, KAT2A, IRAK2, POLE3, ZNF267, NKIRAS1, PAX5, CDCA7L, MED4, RAC2, CD86, BGLAP, SRCAP, TP53, BNIP3L, MED16, SMARCAL1, SLC25A20, CAB39, LGMN, LAMP3, VPS13A, PIK3CA, FGR, YEATS2, SNX30, ABCD2, ARID1B, CYP2R1, PIK3C2B, CYP27B1, TRIM24, SMARCA5, ZZZ3, SMARCD1, NR1H4, TAF3, SFRP1, DR1, SLC2A1, LACTB, CLK1, DHCR7, FADS2, TAF10, CYP19A1, IFNG, TNK2, TNFSF4, CTSS, DMP1, SRGN, CD47, IRF8, PTH, DDIT4, TADA3, CYP27A1, RSAD2, RXRA, IPMK, TADA1, DPF3, TAF12, GNA13, CREBBP, SNAI2, TGFB2, CD200, INSR, KLF13, CD69, SMARCA4, PHF10, KCNN4, TOP2B, SRC, ELOVL6, KLB, CGAS, PDCD4, TNFRSF17, PTK6, GALNT2, CASR, TESPA1, PPP1R2, CDK6, SMARCA2, SLC37A2, PPARG, RIPOR1, LYN, FGFR4, LONRF1, ACSL3, STC2, IFIT1, CCL22, CYP11A1, FYN, TAF4B, ITGB1, CAST, PTK2B, SGF29, NFKBIA, JUNB, TBP, TYK2, SMARCC2, KDM1B, CLDN12, TRIM16, SINHCAF, CXCL10, GLB1, TEC, UBAP2L, NLRC5, SCYL2, CSK, TADA2B, UIMC1, IFI6, SP100, ALPL, STYK1, NMI, SAP130, TNF, THEMIS2, TLR10, IFI44L, ZNF589, ACTL6A, SPP1, MAN1A1, CR2, TAF7, JAK3, FADS1, BTLA, INSIG1, TAF6, FGFR1, SNW1, ABL2, MELK, MKNK2, HMGA1, CYP26B1, HIF1A, IL17RB, DENND6B, UBE2E1, ZC3H7A, CHAF1A, GLIPR2, HIVEP2, ARHGEF2, FRK, CXXC1, SLC8A2, KL, ARHGEF28, KAT14, CEACAM1, HCK, LDLR, NCOR2, CTSZ, VASH2, ACTL6B, EPSTI1, ATXN7L3, ZNF583, CHD1, ZAP70, JAK1, CD38, CAMP, FDFT1, SLAMF1, DPF1, SMARCB1, CYP26A1, TRIM38, CYP1A1, DUSP10, MAPKAPK2, LRP5, ARID4B, TAF1L, RXRG, IFI44, MBNL2, PLA2G4A, RIPK2, NAPSA, MCL1, EIF4E, PLTP, ABL1, TIFA, FGFR3, IDH2, SLC5A3, RARG, PLXNB2, KIN, NCR1, PTP4A1, HIPK2, EFL1, TMEM243, INSIG2, LY75, BAZ1B, SMARCC1, NFKB2, SRMS, PRNP, WEE1, NCOA6, HMBS, TAF13, FZD2, AK6, CLIC6, EEA1, RUNX2, SUPT3H, PTPN2, TAF8, ACSL1, PTGS2, MED17, NRIP1, LRP2, XRN1, YES1, NCOR1, PAG1, FER, TAF6L, SP110, PRKRIP1, PTRH1, SCARB2, MBIP, CD80, ENTPD7, CEP43, RNASE6, PTK2, ENY2, IKZF1, SUPT7L, RB1, PIP5K1B, SLC16A6, FGF23, ZHX2, SERPINB8, MATK, TENT5C, SP140, SERINC2, DYRK1A, SMARCD2, KAT2B, HR, C9orf85, PCBP4, DORIP1, SLC44A2, ALPI, ECE1, JAK2, STRA6, ZNF292, IL15, IFITM1, DDX60L, EIF2AK2, MAML1, SLC34A1, IRX5, STC1, SYK, AIM2, NCOA3, MED25, AQP3, RAD51AP1, EP300, ITK, STK16, DTWD1, NAPRT, MSMO1, MED30, VHL, CHD7, SLC8A1, SMARCAD1, SQLE, TRPV5, ADHFE1, VPS37B, ATP2B1, TNFSF11, BDNF, GFI1, ADGRE5, PRKCD, TAF5L, CYP26C1, TXK, TMEM156, TRAF3IP3, CRTAP, TRPV6, NR0B2, ZNF700, PTPRC, SMARCE1, DAAM1, BLK, SRI
Column: pone.0146072.s006.xlsx-Table_S1-Ensembl_Gene_ID
Caption: including those directly interacting with VDR (VDRIP) and RXR (RXRIP) receptors (Fig 1 and **S1 Table**)  Vitamin D gene sets.(XLSX)  Click here for additional data file

Genes (412): VHL, NCOR2, ARID4B, KDM3A, HIVEP2, DHCR7, RIPK2, SRGN, HMBS, TGFB1, FADS2, LY75, SP140, GLB1, GC, BLK, GALNT2, DDX60L, CAST, CD38, MED16, WEE1, ARHGEF2, PHF10, TNFRSF17, NMI, IFNG, TGFB2, NCOA6, MSMO1, DTWD1, DAAM1, SMARCC1, JAK3, TXNDC11, SPP1, TAF6, NCR1, RARG, FZD1, ALPL, CASR, MATK, CAMP, BTLA, TAF4B, TRPV5, IDH2, TESPA1, TAF8, SULF2, SLC44A2, IFI6, TENT5C, CXCR4, POLE3, PPARG, DR1, SLC5A3, JUNB, TLR10, SUPT3H, DPF1, STC1, IFI44, PTGS2, VPS37B, EP300, PLXNB2, LACTB, IRF8, CRTAP, IFIT1, UIMC1, FGFR3, SUPT7L, CSK, TCF4, PEAK1, CDKN2D, CTSZ, PLEKHA1, NAPSA, SLC8A1, PCBP4, TRRAP, PPP1R2, PRAG1, SERPINB8, WEE2, PRKCD, GCC2, MED25, MED24, RIPOR1, PTRH1, NLRC5, NBPF10, RXRG, ACTL6A, TMEM156, CHAF1A, TNK1, CYP2R1, SLAMF1, TOB2, MBNL2, CCL5, CUBN, KAT2B, VDR, TYK2, SERPINB1, IFITM1, CDCA7L, ABL1, ELOVL6, TP53, DPF3, RXRA, STK16, TNFSF4, ATP2B1, FGFR4, SMARCA4, IFIH1, LYN, DDIT4, EIF2AK2, LCK, MAP3K7, FRK, ARHGEF28, NKIRAS1, PDE7A, TADA3, KCNN4, NFKBIA, TAF6L, INSR, NCOA1, VASH2, ECE1, SNAI2, KLB, LONRF1, NAPRT, MED17, STC2, BAZ1B, NCOR1, MCL1, CXXC1, NFKB1, CEACAM1, DORIP1, TXK, TNF, MED1, LDLR, PTPN2, SMARCAL1, INSIG2, SQLE, TAF10, FGFR1OP2, ITM2C, PSAP, CYP27A1, CD47, MAPKAPK2, TAF12, TAF13, SYK, HR, SRI, ZAP70, TAF4, MKNK2, RNASE6, ARID1B, NSD1, PIP5K1B, LGMN, SLC25A20, ZNF700, SMARCAD1, VPS13A, IPMK, ENTPD7, MELK, SFRP1, HMGCS1, RAD51AP1, BNIP3, IL15, TAF7, KDM1B, ACTL6B, PLTP, CHD7, ROCK1, INSIG1, FADS1, HLTF, PRNP, SINHCAF, POLE4, JAK2, DYRK1A, TOP2B, ACSL1, CD80, PON2, ZZZ3, PTK6, CYP3A4, PLA2G4A, SFT2D1, RGS9, DENND6B, TNK2, C9orf85, CYP24A1, TCF3, TRAF3IP3, PTP4A1, CD274, SLC2A1, SMARCC2, AQP3, EEA1, HIF1A, STYK1, CD2AP, NRIP1, TRIM38, TIFA, FGR, TADA2B, CXCL10, FGFR1, TAF11, CAB39, PIK3C2B, SUPT20H, ADHFE1, PTK2, TAF1L, IRX5, USP22, YES1, IQSEC1, TADA1, PAX5, CCL22, SMARCA2, ALPI, CDKL3, HMGA1, DMP1, UBXN2B, MED4, SMARCD2, GFI1, RUNX2, CLDN12, ITGB1, CTSS, MAP3K21, SLC37A2, UBE2E1, BGLAP, KL, LTC4S, TAF5, PAG1, CYP27B1, CEP43, RSAD2, PIK3CA, TAF9, ABCD2, XRN1, PTH, CCL4L1, CYP26C1, MAML1, SMARCD3, CD86, CR2, LRP5, TAF2, HCK, CGAS, IRAK2, JAK1, PTPRC, SRMS, CD79A, EDF1, YEATS2, TRIM16, KIN, RB1, BNIP3L, TRIM24, RXRB, ENY2, TAF3, FER, MED13, SNW1, FYN, SMARCB1, IL1B, MBIP, MED30, TADA2A, SNX30, FAR2, TMEM243, SMARCA5, LRP2, ZNF589, SCIMP, SP100, CLMN, SP110, ABL2, GLIPR2, SGF29, PPM1A, FRS2, FZD2, CALB1, SNAI1, THRAP3, LAMP3, ATP2C2, ARID1A, THEMIS2, KLF13, KAT2A, ATXN7L3, MAN1A1, CCL4L2, TEC, NR1H2, ITK, NR0B2, SCARB2, CFLAR, NFKB2, SLC16A6, STRA6, SAP130, ZHX2, CLK1, IKZF1, TAF5L, CLIC6, ATP2A1, FGF23, SMARCE1, TRIB1, ACSL3, ZNF583, PTK2B, TRPV6, SERINC2, NR1H4, SLC8A2, CYP26A1, CYP11A1, AIM2, FES, RAC2, FDFT1, ZNF267, BDNF, CD69, DUSP10, PRKRIP1, TNFSF11, SRC, SPATA13, GNA13, IFI44L, CCL4, CD200, FBXW7, SMARCD1, HIPK2, UBAP2L, CYP26B1, PDCD4, EIF4E, TBP, CREBBP, SLC34A1, CYP19A1, EPSTI1, NCOA3, SRCAP, ZNF292, CDK6, CYP1A1, SCYL2, ZC3H7A, CHD1, IL17RB
Column: pone.0146072.s006.xlsx-Table_S1-HGNC_symbol
Caption: including those directly interacting with VDR (VDRIP) and RXR (RXRIP) receptors (Fig 1 and **S1 Table**)  Vitamin D gene sets.(XLSX)  Click here for additional data file

Paper: PMC4697808
